Gene lists read by software from the paper's tables and supplementary files (Rummagene). Names were converted to human gene symbols, whatever the organism studied; row order is not kept.

Genes (19): ABI3BP, ADAM12, BGN, COL10A1, COL5A1, COL6A1, COL6A3, CTHRC1, EMILIN2, GC, LOXL3, LOXL4, MMP1, MMP9, MTLN, PCOLCE, PLOD2, SPP1, TNC
Column: fimmu-14-1270981.nxml--Molecule
Caption: each of the 47 retained studies is provided in the following sections and in **Tables 1**  Characteristic and main findings of the included papers that show an association between ECM remodeling and tumor immune traitsABI3BPADAM12ADAMsBGNGCCOL10A1COL5A1COL6A1COL6A3Collagen alignmentCollagen ICollagen I, III, VCollagen, ElastinCTHRC1EMILIN2LLGCCCLOXL3LOXL4MMP1MMP9PCOLCEpan-cancerPLOD2SPP1TNCBCOSCCLGGVersicanMPMCCaMMCRC

Paper: PMC10579931
